Gene lists read by software from the paper's tables and supplementary files (Rummagene). Names were converted to human gene symbols, whatever the organism studied; row order is not kept.

Genes (223): ACE ADAM12 AGBL2 AGTR1 AKR1C1 AKR1C2 AKR1C3 AOC2 ATIC BCAT1 BHMT BHMT2 CA1 CA12 CA14 CA2 CA9 CCR2 CD69 CES1 CES2 CFB CGAS CHRNA1 CHRNA3 CHRNB1 CHRNB4 CHRND CHRNG CREBBP CTBP2 CTDSP1 CTRB1 CTSA CTSB CTSG CTSK CTSL CTSS CTSV CXCL8 CYP1A2 CYP24A1 CYP27B1 CYP2C19 CYP2C9 DAO DDO DRD2 DRD4 ECE1 EGLN1 EGLN3 ELANE ENPP3 EPHX2 ERCC5 ERN1 ESRRG FBP1 FEN1 FFAR1 FOLH1 FOS FRK FTO GALR1 GCG GCGR GFER GGH GIPR GNPAT GPR139 GPR18 GRK2 GRK3 GRM5 GSTA1 GSTM1 HAO1 HCAR3 HDAC1 HDAC10 HDAC2 HDAC3 HDAC4 HDAC6 HDAC8 HIF1AN HSD17B2 HSPB1 IDE ITGA2 ITGA2B ITGAV ITGB3 ITGB6 JMJD1C KCNJ11 KCNJ3 KCNJ5 KCNJ6 KCNK3 KCNK9 KDM2A KDM3A KDM4B KDM4D KDM4E KDM5B KDM5C KEAP1 KIF11 KLF5 KMO LAP3 LDHA LDHB LDLR LOX LOXL2 LY96 MAOB MAPK14 MITF MLYCD MME MMEL1 MTNR1B NAALAD2 NAMPT NEU1 NEU3 NFE2L2 NLRP1 NLRP3 NNMT NR1H4 OPRK1 P4HA1 P4HTM PAM PARP1 PARP10 PARP14 PARP15 PDE2A PIN1 PKN2 PLA2G2C PLA2G5 PLAU PLCG1 PLCG2 PLEC PPARA PPARD PPARG PRKD1 PRKG1 PRKG2 PRKX PRMT5 PRSS1 PSMA1 PSMA2 PSMA3 PSMA4 PSMA5 PSMA6 PSMA7 PSMA8 PSMB10 PSMB11 PSMB3 PSMB4 PSMB6 PSMB7 PTGDR PTGER1 PTGER2 PTGIR PTPRC RAB7A RARB ROCK1 ROCK2 RPS6KA5 S100B S1PR4 SCN10A SCN2A SCN5A SENP1 SENP2 SENP7 SF3B3 SGK2 SLC15A1 SLC22A11 SLC22A6 SLC22A8 SLC5A7 SLC6A5 SLC6A9 SNCA SORT1 SPSB2 STAMBP TAOK1 TAOK3 THRA THRB TLR2 TLR8 TMEM97 TMPRSS15 TPH1 UTS2R VEGFA WDR77 XPA
Column: pone.0335660.s010.xlsx-5VOCs_with_sarcopenia-Gene_target

Genes (242): ACE ACE2 ACHE ACLY ADA ADAMTS4 ADAMTS5 ADORA1 AHR AKR1B1 AKR1B10 AKR1C2 AKR1C3 AKT1 ALPL AMPD3 ANPEP APEX1 CA1 CA12 CA14 CA2 CA3 CA5A CA6 CA7 CA9 CAD CAMKK2 CAPN2 CASP1 CASP2 CASP3 CASP6 CASP7 CASP8 CCNC CCR3 CCR4 CDA CDC25B CDK2 CDK8 CES1 CES2 CFTR CHRM1 CHRNA7 COMT CPA1 CPA3 CPB1 CPB2 CPN1 CREBBP CSNK2A1 CSNK2A2 CTNNB1 CTSA CTSS CXCL8 CXCR2 DAO DHODH DNMT3B DPP4 DTYMK ECE1 EDNRA EGFR EGLN1 EGLN2 EGLN3 ENGASE ENPEP EP300 ERBB2 ERCC5 ERN1 ESR2 F2 F7 FABP4 FBP1 FDFT1 FEN1 FOLH1 FTO FYN GLO1 GNPAT GPR139 GPR35 GRIA1 GRIK1 GRIK2 GRIK3 GRK2 GRK6 GRM2 GRM3 GRM4 GSK3B GSR GSTA1 GSTK1 GSTP1 HAGH HAO1 HCAR2 HCAR3 HDAC2 HDAC6 HDAC8 HIF1AN HMGCR HPRT1 HRH3 HSP90AA1 HSPA1A ICAM1 IDE IGF1R IGFBP3 ILK IMPDH2 INSR ITGA2B ITGA5 ITGAL ITGAV ITGB1 ITGB2 ITGB3 JMJD1C KDM2A KDM3A KDM4A KDM4B KDM4C KDM4D KDM4E KDM5A KDM5B KDM5C KDM6B KDM7A KDR KMO LCK LSS LTA4H MAOA MAOB MAP3K8 MAPK10 MAPK8 MCL1 METAP1 MGAM MKNK1 MKNK2 MLYCD MME MMP1 MMP12 MMP13 MMP14 MMP16 MMP2 MMP8 MMP9 MPI NAAA NAALAD2 NEU2 NEU3 NEU4 NOS1 NOS2 NOTUM NOX4 NQO2 OGA OPRD1 OXER1 P2RX3 P2RX7 P4HA1 P4HTM PAM PARP1 PARP10 PARP14 PARP2 PDCD4 PDE9A PHF8 PHOSPHO1 PIK3CA PIK3CG PIM1 PIM2 PIN1 PLA2G2A PLAU PLEC PPARA PPM1B PPP1CA PPP1CC PTGDR PTGDR2 PTGER1 PTGES PTGS2 PTPN1 PTPN2 PTPRB PYGL PYGM REN SELL SELP SI SLC13A5 SLC16A1 SLC16A3 SLC22A12 SLC22A6 SLC6A3 TACR3 TAS1R1 TAS1R3 TBXAS1 TDO2 TLR4 TREH TSPO TTR TYMS WEE1
Column: pone.0335660.s010.xlsx-5VOCs_with_sarcopenia-Unnamed_1

Genes (400): ACE ACE2 ACHE ACLY ADA ADAM12 ADAMTS4 ADAMTS5 ADORA1 AGBL2 AGTR1 AHR AKR1B1 AKR1B10 AKR1C1 AKR1C2 AKR1C3 AKT1 ALPL AMPD3 ANPEP AOC2 APEX1 ATIC BCAT1 BHMT BHMT2 CA1 CA12 CA14 CA2 CA3 CA5A CA6 CA7 CA9 CAD CAMKK2 CAPN2 CASP1 CASP2 CASP3 CASP6 CASP7 CASP8 CCNC CCR2 CCR3 CCR4 CD69 CDA CDC25B CDK2 CDK8 CES1 CES2 CFB CFTR CGAS CHRM1 CHRNA1 CHRNA3 CHRNA7 CHRNB1 CHRNB4 CHRND CHRNG COMT CPA1 CPA3 CPB1 CPB2 CPN1 CREBBP CSNK2A1 CSNK2A2 CTBP2 CTDSP1 CTNNB1 CTRB1 CTSA CTSB CTSG CTSK CTSL CTSS CTSV CXCL8 CXCR2 CYP1A2 CYP24A1 CYP27B1 CYP2C19 CYP2C9 DAO DDO DHODH DNMT3B DPP4 DRD2 DRD4 DTYMK ECE1 EDNRA EGFR EGLN1 EGLN2 EGLN3 ELANE ENGASE ENPEP ENPP3 EP300 EPHX2 ERBB2 ERCC5 ERN1 ESR2 ESRRG F2 F7 FABP4 FBP1 FDFT1 FEN1 FFAR1 FOLH1 FOS FRK FTO FYN GALR1 GCG GCGR GFER GGH GIPR GLO1 GNPAT GPR139 GPR18 GPR35 GRIA1 GRIK1 GRIK2 GRIK3 GRK2 GRK3 GRK6 GRM2 GRM3 GRM4 GRM5 GSK3B GSR GSTA1 GSTK1 GSTM1 GSTP1 HAGH HAO1 HCAR2 HCAR3 HDAC1 HDAC10 HDAC2 HDAC3 HDAC4 HDAC6 HDAC8 HIF1AN HMGCR HPRT1 HRH3 HSD17B2 HSP90AA1 HSPA1A HSPB1 ICAM1 IDE IGF1R IGFBP3 ILK IMPDH2 INSR ITGA2 ITGA2B ITGA5 ITGAL ITGAV ITGB1 ITGB2 ITGB3 ITGB6 JMJD1C KCNJ11 KCNJ3 KCNJ5 KCNJ6 KCNK3 KCNK9 KDM2A KDM3A KDM4A KDM4B KDM4C KDM4D KDM4E KDM5A KDM5B KDM5C KDM6B KDM7A KDR KEAP1 KIF11 KLF5 KMO LAP3 LCK LDHA LDHB LDLR LOX LOXL2 LSS LTA4H LY96 MAOA MAOB MAP3K8 MAPK10 MAPK14 MAPK8 MCL1 METAP1 MGAM MITF MKNK1 MKNK2 MLYCD MME MMEL1 MMP1 MMP12 MMP13 MMP14 MMP16 MMP2 MMP8 MMP9 MPI MTNR1B NAAA NAALAD2 NAMPT NEU1 NEU2 NEU3 NEU4 NFE2L2 NLRP1 NLRP3 NNMT NOS1 NOS2 NOTUM NOX4 NQO2 NR1H4 OGA OPRD1 OPRK1 OXER1 P2RX3 P2RX7 P4HA1 P4HTM PAM PARP1 PARP10 PARP14 PARP15 PARP2 PDCD4 PDE2A PDE9A PHF8 PHOSPHO1 PIK3CA PIK3CG PIM1 PIM2 PIN1 PKN2 PLA2G2A PLA2G2C PLA2G5 PLAU PLCG1 PLCG2 PLEC PPARA PPARD PPARG PPM1B PPP1CA PPP1CC PRKD1 PRKG1 PRKG2 PRKX PRMT5 PRSS1 PSMA1 PSMA2 PSMA3 PSMA4 PSMA5 PSMA6 PSMA7 PSMA8 PSMB10 PSMB11 PSMB3 PSMB4 PSMB6 PSMB7 PTGDR PTGDR2 PTGER1 PTGER2 PTGES PTGIR PTGS2 PTPN1 PTPN2 PTPRB PTPRC PYGL PYGM RAB7A RARB REN ROCK1 ROCK2 RPS6KA5 S100B S1PR4 SCN10A SCN2A SCN5A SELL SELP SENP1 SENP2 SENP7 SF3B3 SGK2 SI SLC13A5 SLC15A1 SLC16A1 SLC16A3 SLC22A11 SLC22A12 SLC22A6 SLC22A8 SLC5A7 SLC6A3 SLC6A5 SLC6A9 SNCA SORT1 SPSB2 STAMBP TACR3 TAOK1 TAOK3 TAS1R1 TAS1R3 TBXAS1 TDO2 THRA THRB TLR2 TLR4 TLR8 TMEM97 TMPRSS15 TPH1 TREH TSPO TTR TYMS UTS2R VEGFA WDR77 WEE1 XPA
Column: pone.0335660.s010.xlsx-5VOCs_with_sarcopenia-Unnamed_2

Genes (23): ACE ACE2 ACLY AKT1 CA3 ESR2 FABP4 FDFT1 FOS FTO HDAC4 ICAM1 IGF1R IGFBP3 KLF5 MAPK10 MMP9 NFE2L2 NLRP3 PIK3CG SNCA TLR2 TTR
Column: pone.0335660.s010.xlsx-5VOCs_with_sarcopenia-Unnamed_3

Genes (296): ACE ACE2 ACLY ACSS1 ACTA1 ACTN3 ACVR2A ACVR2B ADAMTS15 ADCK2 ADIPOQ ADORA2B AGER AGRN AGT AHSG AKT1 AKT2 ALB ANKRD1 APLN APP AR ASNSD1 ATP5F1A ATP5F1B ATP6AP2 BAK1 BDKRB2 BDNF BLM BUB1B BUB1B-PAK6 C1QA CA3 CAST CAT CAV1 CCAR1 CCL11 CD36 CDKN3 CHI3L1 CKB CKM CLEC1B CLU CNR1 CNTF COMMD9 CPT2 CREG1 CRP CST3 CTSD CXCL12 CYCS CYP2R1 CYP4F3 DCAF6 DES DGCR8 DMAC1 DUSP1 EDN1 EEF1G EEF2 EHHADH EIF2S1 EIF3E EIF4EBP1 EPB41L4A EPO ERCC1 ESR1 ESR2 ESRRA FABP4 FBXO32 FDFT1 FGF19 FGF21 FGF23 FGF9 FHL2 FLNA FLNB FLNC FNDC5 FOS FOXO1 FOXO3 FST FSTL3 FTO FZR1 GADD45A GC GDF10 GDF11 GDF15 GFM1 GGT1 GH1 GHR GHRH GHRL GHSR GIMAP1 GLYAT GMEB1 GREM1 HDAC4 HDAC9 HPGD HSD11B1 HSF1 HTRA1 HTRA2 ICAM1 IGF1 IGF1R IGF2 IGF2R IGFBP1 IGFBP3 IL10 IL15 IL15RA IL16 IL1B IL2 IL23A IL37 IL5 IL6 IL6R INS INSL3 IRS1 KL KLB KLF5 KLHL3 LDLRAD3 LEP LMCD1 LPA LRRK2 LTBP4 LUM MAP3K9 MAPK10 MBNL1 MC4R MCU MED6 MEF2C MFGE8 MIMS1 MMP3 MMP9 MRPL19 MRPL41 MRTFA MSBP1 MSTN MT1A MT2A MTFP1 MTHFR MTMR14 MTOR MYBPC1 MYBPC3 MYF5 MYF6 MYH13 MYH2 MYH6 MYL9 MYOD1 MYOG MYOT MYOZ1 MYOZ2 NCOR2 NDRG2 NDUFA1 NEB NEBL NFE2L2 NFKB1 NLRP3 NOMO1 NPPB NPY NUDT3 ORAI1 OXCT1 PDCD1 PDHB PDK4 PDPN PIAS1 PIAS2 PIAS3 PIK3CG PLCL1 PLIN2 PNPLA3 POLG PPARGC1A PRDM16 PRKAA2 PRKAB1 PRKN PRSS12 PTH PTPRD QDPR RBP4 RETN RGS6 RHEB RIF1 ROR2 RPS6 RPS6KA1 RPS6KB1 RRM2B RYR1 SAA1 SAA2 SESN1 SESN2 SFXN1 SLC22A2 SLC22A5 SLC2A4 SLC7A2 SNAP25 SNCA SOAT2 SOCS2 SOCS3 SOD1 SOD2 SPARC SQSTM1 SRF SRSF5 SST STAU1 STIM1 SUPV3L1 SYNJ2BP SYPL2 TACC2 TCAP TF TIMP1 TLR2 TM6SF2 TNF TNFSF11 TNFSF12 TNNI1 TNNI2 TNNI3 TNNT2 TNNT3 TP53 TP53INP2 TPI1 TRHR TRIM32 TRIM55 TRIM63 TRIM72 TTC9 TTN TTR UBE2D1 UBE2D2 UBE2D3 UBE2G1 UBE2J1 UQCRC1 UXT VDR WNK1 WRN WWTR1 YAP1 ZCCHC2
Column: pone.0335660.s010.xlsx-ATCA_with_sarcopenia-Gene_target; pone.0335660.s010.xlsx-DHBAM_with_sarcopenia-Gene_target; pone.0335660.s010.xlsx-HPM2_with_sarcopenia-Gene_target; pone.0335660.s010.xlsx-34MH_with_sarcopenia-Gene_target; pone.0335660.s010.xlsx-3HPMA_with_sarcopenia-Gene_target

Genes (35): CA1 CA12 CA2 CA9 CAD CCR4 DAO EGLN1 EGLN2 EGLN3 FBP1 FOLH1 FTO HIF1AN HSP90AA1 JMJD1C KDM2A KDM3A KDM4A KDM4C KDM4D KDM4E KDM5A KDM5B KDM5C MAOA MAOB NOS1 P4HA1 P4HTM PTGER1 PTPN1 PTPN2 PTPRB TLR4
Column: pone.0335660.s010.xlsx-ATCA_with_sarcopenia-Unnamed_1

Genes (22): DAO DDO ECE1 FTO HIF1AN JMJD1C KDM2A KDM3A KDM4B KDM4D KDM4E KDM5B KDM5C LDHA LDHB NNMT P4HA1 P4HTM PLCG1 PTGER1 SLC22A11 SLC22A8
Column: pone.0335660.s010.xlsx-ATCA_with_sarcopenia-Unnamed_2

Genes (103): ACLY ADA ADAMTS4 ADAMTS5 ADORA1 AKR1B1 AKR1B10 AKR1C3 AKT1 AMPD3 CA1 CA12 CA2 CA9 CASP1 CASP2 CASP3 CASP6 CASP7 CASP8 CDA CDK2 CFTR CPN1 CSNK2A1 CSNK2A2 CTSA CXCR2 DNMT3B DPP4 ECE1 EGFR EGLN1 ENGASE ENPEP ERBB2 ERN1 ESR2 F2 FBP1 FDFT1 FTO FYN GLO1 GNPAT GPR35 GRIA1 GRIK1 GRIK2 GRIK3 GRK6 GRM2 GRM3 GSK3B GSR HAGH HMGCR HPRT1 ICAM1 IGF1R IGFBP3 INSR ITGA5 ITGAL ITGB1 ITGB2 KDM4E KDR LCK MAPK8 MGAM MME MMP1 MMP13 MMP14 MMP16 MMP2 MMP8 MMP9 NAALAD2 NEU2 NEU3 NEU4 OGA PDCD4 PIK3CA PIK3CG PIM1 PIM2 PIN1 PLAU PPP1CA PTGDR2 PTPN1 PYGL PYGM SELL SELP SI SLC13A5 SLC6A3 TREH TTR
Column: pone.0335660.s010.xlsx-DHBAM_with_sarcopenia-Unnamed_1

Genes (28): ACE BHMT BHMT2 CFB FOLH1 GGH GNPAT GSTA1 GSTM1 LY96 NAALAD2 PLA2G2C PSMA1 PSMA2 PSMA3 PSMA4 PSMA5 PSMA6 PSMA7 PSMA8 PSMB10 PSMB11 PSMB3 PSMB4 PSMB6 PSMB7 SF3B3 TLR2
Column: pone.0335660.s010.xlsx-DHBAM_with_sarcopenia-Unnamed_2

Genes (12): ACE ACLY AKT1 ESR2 FDFT1 FTO ICAM1 IGF1R IGFBP3 MMP9 PIK3CG TTR
Column: pone.0335660.s010.xlsx-DHBAM_with_sarcopenia-Unnamed_3

Genes (102): ACE ACLY ADA ADAMTS5 AKR1B1 AKR1C2 AKR1C3 AMPD3 ANPEP APEX1 CA1 CA12 CA14 CA2 CA3 CA5A CA6 CA7 CA9 CAMKK2 CASP1 CASP2 CASP3 CASP6 CASP7 CASP8 CDA CDC25B CDK2 CFTR COMT CPA1 CSNK2A1 CTNNB1 CTSA DNMT3B DTYMK ECE1 EGFR EGLN1 ENGASE EP300 ERBB2 ERN1 F2 FBP1 FDFT1 FTO FYN GRK6 GSK3B GSR HMGCR ICAM1 IGF1R IGFBP3 ILK IMPDH2 INSR ITGAL ITGB2 KDM4C KDM4D KDM4E KDR KMO LCK LTA4H MAPK8 MCL1 METAP1 MME MMP1 MMP13 MMP14 MMP16 MMP2 MMP8 MMP9 NAALAD2 NEU2 NEU3 NEU4 NOS2 NOX4 OGA P2RX3 PARP1 PARP14 PDCD4 PIK3CG PIN1 PTGDR2 PTGS2 PTPN1 PYGL PYGM SELL SELP SLC13A5 SLC6A3 TTR
Column: pone.0335660.s010.xlsx-HPM2_with_sarcopenia-Unnamed_1

Genes (15): ACE CFB FOLH1 GGH GNPAT GSTA1 GSTM1 KEAP1 LAP3 NAALAD2 PAM PLA2G5 SF3B3 SPSB2 TLR2
Column: pone.0335660.s010.xlsx-HPM2_with_sarcopenia-Unnamed_2

Genes (12): ACE ACLY CA3 FDFT1 FTO ICAM1 IGF1R IGFBP3 MMP9 PIK3CG TLR2 TTR
Column: pone.0335660.s010.xlsx-HPM2_with_sarcopenia-Unnamed_3

Genes (123): ACE2 ACHE AHR AKR1B1 AKR1C2 ALPL APEX1 CA1 CA12 CA2 CA9 CAPN2 CCNC CCR3 CDC25B CDK8 CES1 CES2 CHRM1 CHRNA7 CPA1 CPA3 CPB1 CPB2 CREBBP CSNK2A1 CSNK2A2 CTSS CXCL8 DAO ECE1 EDNRA ERCC5 ERN1 ESR2 F7 FABP4 FEN1 FYN GPR139 GRK2 GRK6 GRM4 GSTA1 GSTK1 GSTP1 HAO1 HCAR2 HCAR3 HDAC2 HDAC6 HDAC8 HRH3 HSP90AA1 HSPA1A ICAM1 IDE ITGA2B ITGAL ITGAV ITGB2 ITGB3 KDM2A KDM3A KDM4A KDM4B KDM4C KDM4D KDM4E KDM5B KDM5C KDM6B KDM7A KMO LCK LSS LTA4H MAP3K8 MAPK10 MKNK1 MKNK2 MLYCD MME MMP1 MMP12 MMP8 MPI NAAA NOS2 NOTUM NQO2 OPRD1 OXER1 P2RX7 PAM PARP1 PARP10 PARP2 PDE9A PHF8 PHOSPHO1 PIM1 PIM2 PLA2G2A PLEC PPARA PPM1B PPP1CC PTGDR PTGDR2 PTGES REN SLC16A1 SLC16A3 SLC22A12 SLC22A6 TACR3 TAS1R1 TAS1R3 TBXAS1 TDO2 TSPO TYMS
Column: pone.0335660.s010.xlsx-34MH_with_sarcopenia-Unnamed_1

Genes (174): ADAM12 AGBL2 AGTR1 AKR1C1 AKR1C2 AKR1C3 AOC2 ATIC BCAT1 CA1 CA12 CA14 CA2 CA9 CCR2 CD69 CES1 CES2 CGAS CHRNA1 CHRNA3 CHRNB1 CHRNB4 CHRND CHRNG CREBBP CTBP2 CTDSP1 CTRB1 CTSA CTSB CTSG CTSK CTSL CTSS CTSV CXCL8 CYP1A2 CYP24A1 CYP27B1 CYP2C19 CYP2C9 DRD2 DRD4 EGLN1 EGLN3 ELANE ENPP3 EPHX2 ERCC5 ERN1 ESRRG FBP1 FEN1 FFAR1 FOLH1 FOS FRK FTO GALR1 GCG GCGR GFER GIPR GPR139 GPR18 GRK2 GRK3 GRM5 HAO1 HCAR3 HDAC1 HDAC10 HDAC2 HDAC3 HDAC4 HDAC6 HDAC8 HSD17B2 HSPB1 IDE ITGA2 ITGA2B ITGAV ITGB3 ITGB6 KCNJ11 KCNJ3 KCNJ5 KCNJ6 KCNK3 KCNK9 KDM3A KDM4B KDM4E KIF11 KLF5 KMO LDLR LOX LOXL2 MAOB MAPK14 MITF MLYCD MME MMEL1 MTNR1B NAMPT NEU1 NEU3 NFE2L2 NLRP1 NLRP3 NR1H4 OPRK1 PARP1 PARP10 PARP14 PARP15 PDE2A PIN1 PKN2 PLAU PLCG2 PLEC PPARA PPARD PPARG PRKD1 PRKG1 PRKG2 PRKX PRMT5 PRSS1 PTGDR PTGER2 PTGIR PTPRC RAB7A RARB ROCK1 ROCK2 RPS6KA5 S100B S1PR4 SCN10A SCN2A SCN5A SENP1 SENP2 SENP7 SGK2 SLC15A1 SLC22A6 SLC22A8 SLC5A7 SLC6A5 SLC6A9 SNCA SORT1 STAMBP TAOK1 TAOK3 THRA THRB TLR8 TMEM97 TMPRSS15 TPH1 UTS2R VEGFA WDR77 XPA
Column: pone.0335660.s010.xlsx-34MH_with_sarcopenia-Unnamed_2

Genes (12): ACE2 ESR2 FABP4 FOS FTO HDAC4 ICAM1 KLF5 MAPK10 NFE2L2 NLRP3 SNCA
Column: pone.0335660.s010.xlsx-34MH_with_sarcopenia-Unnamed_3

Genes (102): ACE ACLY ADA AKR1B1 AKR1B10 AKR1C2 AKR1C3 AMPD3 ANPEP CA1 CA12 CA14 CA2 CA5A CA6 CA7 CA9 CAMKK2 CASP1 CASP2 CASP3 CASP6 CASP7 CASP8 CDA CDC25B CDK2 CFTR COMT CPA1 CSNK2A1 CTNNB1 CTSA DHODH DNMT3B ECE1 EGFR EGLN1 ENGASE EP300 ERBB2 ERN1 ESR2 F2 FBP1 FDFT1 FTO FYN GRIK1 GRK6 GSK3B GSR HMGCR ICAM1 IGF1R IGFBP3 ILK INSR ITGAL ITGB2 KDM4C KDM4D KDM4E KDR LCK LTA4H MAPK8 METAP1 MGAM MME MMP1 MMP13 MMP14 MMP16 MMP2 MMP8 MMP9 NAALAD2 NEU2 NEU3 NEU4 NOS2 NOX4 OGA P2RX3 PDCD4 PIK3CA PIK3CG PIM1 PIM2 PIN1 PTGDR2 PTGS2 PYGL PYGM SELL SELP SI SLC13A5 SLC6A3 TREH WEE1
Column: pone.0335660.s010.xlsx-3HPMA_with_sarcopenia-Unnamed_1

Genes (27): ACE BHMT CFB FOLH1 GNPAT GSTA1 GSTM1 NAALAD2 PAM PLA2G5 PSMA1 PSMA2 PSMA3 PSMA4 PSMA5 PSMA6 PSMA7 PSMA8 PSMB10 PSMB11 PSMB3 PSMB4 PSMB6 PSMB7 SF3B3 SPSB2 TLR2
Column: pone.0335660.s010.xlsx-3HPMA_with_sarcopenia-Unnamed_2

Genes (11): ACE ACLY ESR2 FDFT1 FTO ICAM1 IGF1R IGFBP3 MMP9 PIK3CG TLR2
Column: pone.0335660.s010.xlsx-3HPMA_with_sarcopenia-Unnamed_3

Paper: PMC12578169
